Paper: PMC5018207
Source: Rummagene, which extracts columns of genes from supplementary tables. Genes are given as human symbols even where the study used another organism, and not in the table's order.

Column: NIHMS798561-supplement-supp_table19.xlsx-SI_Table_19-symbol
Genes (65): AIPL1 ACTN4 RP1 SLC26A2 LPA LYZ AGXT2 DMC1 RP2 OTOF COQ8A ATP6V0A4 SERPINA1 FZD4 PHKB MAMLD1 ALG1 BCKDHA NPHP4 CNKSR1 CLCNKB INHA MEFV XDH ACAD8 KCNJ10 LMNB2 ANTXR2 FUT2 HEXA TCAP LAMA2 ABCC6 ATP13A4 MPO SCN9A SLC4A1 TGM1 BTD PKLR KIT CRYGC STOX1 SLC12A3 CD46 CLN8 CYP27A1 PEX10 NPHS1 G6PD RHAG DCLRE1C CLN6 TMPO PRSS1 FLG GALC TNFRSF1A RPS19 GLRA1 PRDM2 FAH FUT6 PLEC SYNGR1

Column: NIHMS798561-supplement-supp_table20.xlsx-SI_Table_20-Gene_symbol
Caption: 126 of these 163 have been reclassified in source databases as of December 2015 (**Supplementary Information Table 20**)
Genes (110): NLRP14 PKD2 NPHP1 CAT G6PD CFTR CRYGD PRKN SLC6A5 ANK1 CNGB3 TTC21B ENG SCN4A MVK EDNRB CRYGC SIL1 CNGA3 PARK7 PLP1 EFHC2 PDX1 DUOX2 CYP1B1 MSR1 ENPP1 SERPINA7 HNF4A RPE65 CLCN5 TNK2 CPS1 CLTCL1 GATA4 FRAS1 CHRNB2 PDE11A MYPN SLC26A4 CLN6 PROS1 BTD CASP10 LIPG POLG2 PRDM16 NTF4 PRF1 PTCD1 GNE LPA ABCA1 CRX GNPTAB ECI1 CETP ATP6V1B1 SOS1 HR SLC24A2 EPOR F8 GLI2 FOLR1 CDKN2A COL6A3 SLC26A2 ATP2B2 SPINK1 UTP4 EDN3 PHYH WDR36 SPG11 ABCA4 PCNT RASA1 NKX2-5 ASPM PPT1 MCEE ITGA2 ARFGEF2 INSR ASL PRKAG2 LPIN2 CD320 COL6A2 GCKR WFS1 SERPINA10 HS6ST1 ACADS NF1 SLC12A5 DES FUT2 MEFV NCF2 GLDC TRPV4 AR GALC CCN6 LRRK2 KRT8 HTRA2 SLC6A8
